Paper: PMC4408366
Source: Rummagene, which extracts columns of genes from supplementary tables. Genes are given as human symbols even where the study used another organism, and not in the table's order.

Column: 10549_2015_3362_MOESM2_ESM.xls-Online_Resource_table_8-Tumor_suppressor_genes
Caption: Supplementary material 2 (XLS 137 kb)
Genes (27): APC, ATM, BCL2, BNIP3, BRCA1, BRCA2, CACNA1A, CACNA1G, CADM1, CASP8, CD44, CDH13, CDKN1B, CDKN2A, CDKN2B, CHFR, DAPK1, ESR1, FHIT, GSTP1, HIC1, PRDM2, PTEN, RUNX3, TP73, TWIST1, VHL

Column: 10549_2015_3362_MOESM2_ESM.xls-Online_Resource_table_9-Gene
Caption: Supplementary material 2 (XLS 137 kb)
Genes (29): APC, ATM, BCL2, BNIP3, BRCA1, BRCA2, CACNA1A, CACNA1G, CADM1, CASP8, CD44, CDH13, CDKN1B, CDKN2A, CDKN2B, CHFR, DAPK1, ESR1, FHIT, GSTP1, HIC1, PRDM2, PTEN, RUNX3, TGIF1, TIMP3, TP73, TWIST1, VHL
